Source: Rummagene, which extracts columns of genes from supplementary tables. Genes are given as human symbols even where the study used another organism, and not in the table's order.

Genes (5): CD7, CD5, CD6, CD4, CD2
Column: 41598_2023_Article_46385.nxml-Table_6-Alternatives; 41598_2023_Article_46385.nxml-Table_7-Unnamed_0; 41598_2023_Article_46385.nxml-Table_8-Unnamed_0; 41598_2023_Article_46385.nxml-Table_10-Unnamed_0

Paper: PMC11176197
